Gene lists read by software from the paper's tables and supplementary files (Rummagene). Names were converted to human gene symbols, whatever the organism studied; row order is not kept.

Genes (23): BRCA1 BRCA2 CDKN2A CHEK1 DNMT3A ERBB2 ESR1 GOLGA4 HDAC1 HDAC2 KIF23 MBD2 MYC PLK1 PRC1 RBBP4 RBBP7 RHOA SIN3A STAT3 TGFB1 TNF TP53
Column: srep00584-s1.pdf-2-a_sym
Caption: Supplementary InformationSupplementary Information

Genes (23): ARHGAP5 BRCA2 CBX5 CDKN2A DDIT3 DUSP5 ERBB2 ERBB4 ESR1 GBP1 HDAC2 KIF23 MACF1 MBD2 MYC PLK1 PMAIP1 PRC1 RBBP4 RBBP7 SIN3A SUDS3 TP53
Column: srep00584-s1.pdf-2-b_sym
Caption: Supplementary InformationSupplementary Information

Genes (20): BRCA1 CBX1 CBX3 CSNK1E DNMT3A ELAVL1 ERBB2 ERBB4 ESR1 EZH2 F2 HNRNPD MBD2 MLANA MYC RBBP4 RBBP7 TIA1 TIAL1 TRPC6
Column: srep00584-s1.pdf-3-TGFB1
Caption: Supplementary InformationSupplementary Information

Genes (21): CBX3 CBX5 EED ELAVL1 ESR1 HDAC1 HDAC2 ILF3 MACF1 MYC NCK1 PMEL RBBP4 RBBP7 RHOA SIN3A SPAG9 STAT3 TGFB1 TIA1 TIAL1
Column: srep00584-s1.pdf-3-INHBA
Caption: Supplementary InformationSupplementary Information

Genes (49): ARHGAP5 BRCA1 BRCA2 CBX1 CBX3 CBX5 CDKN2A CHEK1 CSNK1E DDIT3 DNMT3A DUSP5 EED ELAVL1 ERBB2 ERBB4 ESR1 EZH2 F2 GBP1 GOLGA4 HDAC1 HDAC2 HNRNPD ILF3 INHBA KIF23 MACF1 MBD2 MLANA MYC NCK1 PLK1 PMAIP1 PMEL PRC1 RBBP4 RBBP7 RHOA SIN3A SPAG9 STAT3 SUDS3 TGFB1 TIA1 TIAL1 TNF TP53 TRPC6
Column: srep00584-s1.pdf-4-label; srep00584-s1.pdf-5-label
Caption: Supplementary InformationSupplementary Information

Genes (39): ARHGAP35 BIRC5 CD44 CFTR COL18A1 CREBBP CSF1 CTNNB1 DDX20 DNMT1 E2F1 EGFR EP300 ERBB2 ERBB4 ESR1 GRB2 IFNA2 IFNG IL27 INSR IRS1 KPNA2 MAPK1 MBD2 MSH6 RB1 RECQL SHC1 SOCS1 SP1 STX16 TAF11 TAF5 TGFB1 TP53 TXN VAMP3 VAMP4
Column: srep00584-s1.pdf-6-gene_a
Caption: Supplementary InformationSupplementary Information

Genes (45): ARHGAP35 CASP9 CBX5 CLCN3 CSF1 CXCL10 CXCL2 E2F1 EGFR ERBB2 ERBB4 ESR1 GEMIN4 GRB2 ID1 ILF3 IRS1 MAPK1 MBD2 MLH1 MSH2 PIAS1 RACGAP1 RASA1 RB1 RECQL SHC1 SMAD1 SOCS1 SP1 STAT1 STAT6 STX16 STX6 TAF11 TBP TERT TIMP1 TP53 TP73 TWIST1 VAMP3 VAV3 VTI1A XPC
Column: srep00584-s1.pdf-6-gene_b
Caption: Supplementary InformationSupplementary Information

Genes (43): AGO2 BIRC5 BTG2 CFTR CLCN3 CPSF1 CREBBP CSF1 DDX20 DDX6 DNMT1 E2F1 ECT2 EGFR EP300 ERBB2 ESR1 GHRL GRB2 HNF1A IFNB1 IFNG IL21 IL27 INSR IRS1 KPNA2 MAPK1 MED29 PDGFRB RECQL SP1 STAT1 STAT6 STX16 TAF11 TAF13 TERF2 TERT TNF TP53 VAMP3 VAMP4
Column: srep00584-s1.pdf-7-GRB2
Caption: Supplementary InformationSupplementary Information

Genes (43): ADAM12 AGO2 BIRC5 CBX5 CCL4 CHRNA3 CNOT8 CPSF1 CXCL10 CXCL2 E2F1 ERBB4 ESR1 GEMIN4 GRB2 H2AX HNF1A INSR MAPK1 MED11 MLH1 MSH2 MSH6 NHERF1 PIAS1 PMS2 PPP2R2B RACGAP1 RASA1 SERPINA1 SHC1 SOCS1 SREBF2 SRRM1 STAR STX1A TAF13 TNF TNRC6A TP53 TP73 UBQLN1 VTI1A
Column: srep00584-s1.pdf-7-CD44
Caption: Supplementary InformationSupplementary Information

Genes (44): AGO2 BIRC5 CD44 CFTR CPSF1 CREBBP CSF1 E2F1 EGFR EP300 ERBB2 ERBB4 ESR1 GRB2 H2AX HNF1A IFNG INSR IRS1 KPNA2 MAPK1 MSH6 RACGAP1 RASA1 RB1 RECQL SERPINA1 SHC1 SOCS1 SP1 STAT1 STX16 STX1A TAF11 TBP TERT TGFB1 TNF TP53 TP73 TXN VAMP3 VAV3 VTI1A
Column: srep00584-s1.pdf-8-label
Caption: Supplementary InformationSupplementary Information

Genes (49): ADAM12 ARHGAP35 BTG2 CASP9 CBX5 CCL4 CHRNA3 CLCN3 CNOT8 COL18A1 CTNNB1 CXCL10 CXCL2 DDX20 DDX6 DNMT1 ECT2 GEMIN4 GHRL ID1 IFNA2 IFNB1 IL21 IL27 ILF3 MBD2 MED11 MED29 MLH1 NHERF1 PDGFRB PIAS1 PMS2 PPP2R2B SMAD1 SREBF2 SRRM1 STAR STAT6 STX6 TAF13 TAF5 TERF2 TIMP1 TNRC6A TWIST1 UBQLN1 VAMP4 XPC
Column: srep00584-s1.pdf-9-MSH2
Caption: Supplementary InformationSupplementary Information

Paper: PMC3419921
